Paper: PMC6310289
Gene lists read by software from the paper's tables and supplementary files (Rummagene). Names were converted to human gene symbols, whatever the organism studied; row order is not kept.

Column: ppat.1007485.s002.docx-0-Supplementary_Table_2_siRNAs
Caption: 100 ng of GFP-mDia1 plasmid was transfected in 6-well plates. Sigma MISSION siRNAs (see **S2 Table**)  siRNAs.(DOCX)  Click here for additional data file
Genes (13): APC, CTTN, DAAM1, DIAPH1, DIAPH3, FHOD1, FMNL1, FMNL2, INF2, IQGAP1, JMY, NCKIPSD, WASL
